Gene lists read by software from the paper's tables and supplementary files (Rummagene). Names were converted to human gene symbols, whatever the organism studied; row order is not kept.

Genes (6): GABPB1 GABPB2 GUSB MGMT RPA1 TERT
Column: pnas.2008772118.sd01.xlsx-qPCR_primers-Gene

Paper: PMC8020668
